Paper: PMC9538722
Gene lists read by software from the paper's tables and supplementary files (Rummagene). Names were converted to human gene symbols, whatever the organism studied; row order is not kept.

Column: fonc-12-819051.nxml--RTK
Genes (7): EGFR, ERBB2, ERBB3, ERBB4, FLT4, KDR, MET
